Gene lists read by software from the paper's tables and supplementary files (Rummagene). Names were converted to human gene symbols, whatever the organism studied; row order is not kept.

Genes (8): ATF3, CXCR1, CXCR2, IL10, IL1B, IL6, MARCO, TNF
Column: pone.0198180.s003.xlsx-Results_raw_data-Unnamed_2
Caption: CXCR1 and CXCR2 encoding pro- and anti-inflammatory factors were determined by RT-qPCR (Fig 3A–3I, **S3 File**)  Raw data of Real-Time PCR results respecting pro-inflammatory and stress-inducible genes.(XLSX)  Click here for additional data file

Paper: PMC5983416
